Paper: PMC11694445
Gene lists read by software from the paper's tables and supplementary files (Rummagene). Names were converted to human gene symbols, whatever the organism studied; row order is not kept.

Column: 13046_2024_3269_MOESM1_ESM.docx-2-Antibody
Genes (7): CD63 SOCS7 GAPDH STAT3 CD81 JAK2 TSG101
